Source: Rummagene, which extracts columns of genes from supplementary tables. Genes are given as human symbols even where the study used another organism, and not in the table's order.

Genes (23): LAPTM5, PIP4P1, MFSD8, TMEM175, MCOLN1, OSTM1, SLC7A14, SLC66A1, SCARB2, TMEM106B, CLCN7, SLC38A7, TMEM268, RNF152, TMEM127, OCA2, TTYH3, CTNS, TTYH2, TMEM192, STARD3, ITM2C, LAPTM4A
Column: pbio.3001361.s011.docx-1-S1B_Table_Mammalian_plasmids_used_in_this_study_1
Caption: Here, we present some examples of the screen (Fig 1A and 1B, S1 Fig, **S1B Table**)  List of mammalian cell lines, yeast strains, and plasmids used in this study.(DOCX)  Click here for additional data file

Paper: PMC8337054
